Paper: PMC5199621
Gene lists read by software from the paper's tables and supplementary files (Rummagene). Names were converted to human gene symbols, whatever the organism studied; row order is not kept.

Column: NIHMS827905-supplement-7.xlsx-Sheet1-Unnamed_5
Genes (106): NSRP1 IGF2BP3 RSF1 FBXL20 UCK2 C17orf75 DEPDC1B SACM1L CEP192 PITPNC1 MED1 GNA13 DDX52 NOS1AP IPO8 ANKRD46 ZNF771 USP15 TIA1 USP42 ABTB2 DDB1 TEX2 DUSP14 DDR1 KDM5A FAR2 SMAD2 RAB1B MPLKIP LRCH3 ARPC3 PACSIN2 MAPKAPK5 DCAF6 ELAVL1 FXN EXOC4 SOCS7 VCL TESK2 THRA MEGF8 SMARCA4 DAP ARHGAP23 ERBB2 NUP50 FLOT2 TANGO6 GIGYF2 GAB2 STX16 HOOK1 TRUB1 CDK12 METTL2B LDAF1 PMEPA1 MRPL27 GNAI3 USP21 PLXDC1 ESR1 RARA ARFGEF2 DDX42 TTC6 STXBP4 UVRAG NUMA1 ILF3 HMCN1 MBTD1 NME2 PPP1R12B TRIM33 KANSL1 RB1 CAMK2G SLC25A44 PRR19 FAM131A TAOK1 SAP30BP ARHGEF2 KMT2C TSC2 TAF2 CBY1 EXT2 CHMP4B CNOT2 PGGT1B NCK2 PHTF1 LSP1 ZFAND3 RDM1 ST14 NPEPPS ARL17A DAP3 DNAJB6 CTBP2 CCNY

Column: NIHMS827905-supplement-7.xlsx-Sheet1-Unnamed_6
Genes (103): MSI2 ZNF48 DSCC1 ANAPC7 ATF3 APIP CALN1 SLC44A2 NECTIN4 GTPBP1 SMC5 SLC25A13 CDADC1 CBFA2T2 ARL17A ICAM1 AATF TUBB3 TMEM204 PHF12 LRTOMT ANKRD13B MPZL1 BRIP1 SFXN5 EME1 ACAD10 NAA50 ADAM12 PLAU PLXDC1 FHIP2A PRR19 RAB3IP MYO1D CHRND RNF2 NINJ2 HDGFL2 KRT28 PPP1R37 ACSM1 CTTNBP2NL ZBTB7C CACNB1 PPM1E TOP2A TMEM222 KIAA0825 PTGIS RAB6A CCDC170 MAP6 BPTF SLC16A1 FLOT2 NCOA5 SSR2 GLCCI1 KCTD20 DNAH3 TGFA STAC2 MRPS18B ZNF823 CNIH2 TMEM258 ST7 CAMSAP2 GPR37L1 DENND1A TRA2A CSDE1 ARFGEF2 AGAP5 MIPOL1 FYTTD1 CDH13 EFCAB3 MYO7A CDH1 KCTD2 CLDN10 NLRP11 SNX9 ASIC2 FBXO47 PEX12 SNX27 ACER3 TNNT3 GDPD5 RBFOX2 CDH4 CGGBP1 CA10 PGAP3 MROH9 PDE4D RSF1 ARL5C UBE3C LIMD1
